Gene lists read by software from the paper's tables and supplementary files (Rummagene). Names were converted to human gene symbols, whatever the organism studied; row order is not kept.

Genes (16): OSR1, NEURL3, PRDM5, ZNF25, BRCA1, ZC3H6, EGR3, NR2E3, TRIM4, RNF175, ZNF214, TSHZ3, TRIM36, ESCO2, EGR2, KLF15
Column: 41598_2025_28415_MOESM1_ESM.pdf-0-NEIL3

Genes (13): KRABD1, ABCG1, ZBTB47, ZNF471, ZNF662, ZNF229, SHPRH, PEG3, TGFB1I1, ZNF502, ZNF285, MYRIP, ZNF835
Column: 41598_2025_28415_MOESM1_ESM.pdf-1-PLAGL1

Genes (7): NR3C1, ZDHHC15, OTUD7A, TRIM36, KRABD1, KPNA2, HIC1
Column: 41598_2025_28415_MOESM1_ESM.pdf-6-BNC2; 41598_2025_28415_MOESM1_ESM.pdf-6-BNC2_1

Paper: PMC12748908
